Gene lists read by software from the paper's tables and supplementary files (Rummagene). Names were converted to human gene symbols, whatever the organism studied; row order is not kept.

Genes (1254): ABCA1 ABCA2 ABCB1 ABCC3 ABCG1 ABHD12 ABHD6 ABI3 ABLIM1 ABR ABTB3 ACKR3 ACP5 ACSL1 ACTG1 ACVR1 ACVR1B ACVRL1 ADA2 ADAM19 ADAMDEC1 ADAMTS4 ADAP1 ADAP2 ADCY9 ADGRG5 ADGRL1 ADM ADORA2A ADORA3 ADRB2 ADTRP AFAP1L2 AFF3 AGMAT AGPAT2 AGRP AHCYL2 AHNAK AIF1 AIM2 AKAP13 AKNA AKR1B1 AKTIP ALCAM ALDH1L2 ALDH2 ALDH3A2 ALDH7A1 ALOX15B ALOX5AP AMDHD1 AMOT ANG ANK3 ANKDD1A ANKEF1 ANKRD22 ANKRD24 ANO8 ANO9 ANTXR2 ANXA1 ANXA11 ANXA2 ANXA2R ANXA5 AP1S2 APBA2 APBB1IP APH1B APOBEC3F APOBR AQP9 ARAP2 ARAP3 ARHGAP24 ARHGAP25 ARHGAP27 ARHGAP30 ARHGAP31 ARHGAP45 ARHGAP9 ARHGEF1 ARHGEF10 ARID5B ARL4C ARMCX1 ARMCX2 ARSD ARSG ASCL2 ASGR1 ASGR2 ASIC1 ASPHD2 ATP6V0E2 ATP6V1G2 ATP8B2 ATXN1 AUTS2 AXIN2 AXL B3GALT4 BACH2 BASP1 BATF BATF3 BCAS4 BCL11B BCL2 BCL3 BEX5 BHLHE40 BHLHE41 BICDL1 BIN1 BIN2 BIRC3 BLK BLNK BMPR1A BTN2A1 BTN2A2 BTN3A1 BTN3A2 BTN3A3 C19orf12 C1QA C1QB C1QC C1QTNF6 C1S C1orf162 C1orf21 C1orf54 C1orf56 C2 C3AR1 C3orf18 C5AR1 C8orf58 C9orf72 CA11 CA5B CALHM2 CALHM6 CALM1 CALY CAMK2D CAMK2N1 CAMK4 CAMSAP2 CAMTA1 CAPG CAPN2 CAPN3 CAPS CARD11 CARD19 CARMIL2 CASK CASP1 CASP4 CASP8 CATSPER1 CAVIN3 CBFB CBL CBR3 CC2D1B CCDC102A CCDC92 CCDC9B CCL17 CCL2 CCL20 CCL22 CCL28 CCL3 CCL3L1 CCL3L3 CCL4L1 CCL5 CCL8 CCM2 CCR1 CCR2 CCR6 CCR7 CCSER2 CD14 CD163 CD19 CD2 CD209 CD247 CD248 CD27 CD28 CD300A CD300C CD302 CD33 CD3E CD3G CD4 CD40 CD40LG CD44 CD48 CD5 CD53 CD6 CD68 CD69 CD7 CD72 CD74 CD79B CD80 CD83 CD84 CD86 CD8A CD8B CD9 CD93 CD96 CDA CDC42EP3 CDC42SE1 CDC42SE2 CDC50B CDCP1 CDH23 CDK5R1 CDK5RAP3 CDO1 CEBPA CEBPD CELA1 CELF2 CERK CFAP299 CFAP70 CFB CFD CFH CFP CGN CH25H CHI3L2 CHRNB1 CHST14 CHST15 CHST7 CIITA CILK1 CLDN23 CLDN7 CLEC10A CLEC1A CLEC2B CLEC2D CLEC4A CLEC4D CLEC5A CLEC7A CLIC3 CLIC5 CLIP2 CLIP4 CLMB CMTM3 CMTM6 CMTM7 CNN2 CNPY4 COL9A2 COLEC12 COP1 CORO1A CORO1B CORO2A COTL1 COXFA4L3 CPA5 CRIP1 CRIP2 CRISPLD2 CSF1R CSF2 CSF2RA CSGALNACT2 CTAGE6 CTHRC1 CTLA4 CTSC CTSH CTSO CTSS CTSW CUEDC1 CXCL10 CXCL11 CXCL13 CXCL16 CXCL2 CXCL8 CXCL9 CXCR3 CXCR4 CXCR5 CXCR6 CXorf38 CYB561 CYBA CYBB CYFIP1 CYFIP2 CYP1B1 CYP27A1 CYP2S1 CYP2U1 CYRIA CYSLTR1 CYTH4 CYTIP DAB2 DACT1 DAGLA DBI DBNDD2 DCANP1 DEF6 DENND3 DHRS12 DHRS9 DKK3 DLL1 DNAAF9 DNAH1 DNAJC5B DOCK10 DOCK11 DOCK2 DOK2 DOP1B DORIP1 DPEP2 DPP4 DPYD DPYSL2 DRC2 DRC9 DSC2 DSE DUSP10 DUSP16 DUSP2 DUSP22 DUSP4 DUSP5 DUSP6 DYRK2 EBF1 EBI3 ECHDC2 ECHDC3 ECRG4 EDAR EEF1A2 EEIG1 EFHD1 EGR2 EIF4E3 ELAPOR1 ELMO2 ELOVL4 EMILIN2 EML4 EMP1 ENPP2 ENTPD1 EOMES EPB41L3 EPB41L5 EPHA1 EPHA4 EPHX2 ERAP2 ERP27 ETHE1 ETS1 EVI2A EVI2B EVL F12 F2RL1 FAAH2 FAM107B FAM20C FAM241B FAM43A FASLG FBLN5 FBLN7 FBP1 FBXL16 FBXO15 FBXO32 FCER1A FCER1G FCER2 FCGBP FCGR2A FCGR2B FCMR FCN1 FCRL1 FCRL2 FCRL3 FCRL5 FCRLA FGD2 FGD3 FGF9 FGFBP2 FGL2 FGR FHL1 FKBP11 FLVCR2 FMNL2 FNBP1 FOS FOXO1 FPR1 FPR2 FSD1 FUOM FUT7 FXYD1 FXYD5 FYB1 FYN FZD2 GAA GABBR1 GADD45B GADD45G GAL3ST4 GALM GALNT12 GAS6 GAS7 GATA3 GBP1 GBP2 GBP4 GBP5 GCSAM GFPT2 GGT5 GIMAP1 GIMAP2 GIMAP4 GIMAP5 GIMAP6 GIMAP7 GIMAP8 GK GLDN GLIPR1 GLS2 GM2A GMFG GMIP GNB5 GNGT2 GNLY GORAB GPA33 GPC4 GPNMB GPR132 GPR137B GPR162 GPR171 GPR18 GPR183 GPR35 GPR55 GPR65 GPR68 GPR84 GPSM3 GPX3 GPX7 GRAMD1A GRAMD2B GRB2 GRN GSDME GSN GZMA GZMB GZMH GZMK HABP4 HAPLN3 HAVCR1 HAVCR2 HBEGF HCK HCST HDHD5 HEG1 HERPUD1 HFE HIP1R HK3 HLA-A HLA-B HLA-C HLA-DMA HLA-DMB HLA-DOA HLA-DOB HLA-DPA1 HLA-DPB1 HLA-DQA1 HLA-DQB1 HLA-DQB2 HLA-DRA HLA-DRB1 HLA-DRB3 HLA-DRB4 HLA-DRB5 HLA-E HLA-F HNMT HOOK2 HPCAL1 HPCAL4 HPS3 HSD11B1 HSD17B14 ICAM1 ICOS ID3 IDNK IDO1 IDS IER3 IFFO1 IFI16 IFI30 IFITM1 IFITM3 IFNAR2 IFNG IFNGR1 IFNGR2 IGF2BP3 IGFLR1 IGSF6 IKBKE IL10RA IL11RA IL12RB1 IL12RB2 IL13RA1 IL15 IL16 IL17RA IL18R1 IL18RAP IL1B IL1R2 IL21R IL23A IL27RA IL2RA IL2RB IL32 IL3RA IL4I1 IL4R IL6 IL6ST IL7R IQGAP1 IRAK3 IRF1 IRF5 IRF8 ITGA3 ITGAL ITGAM ITGB2 ITGB7 ITIH4 ITK ITPKA ITPR3 JAG1 JAM3 JAML JHY KCNJ2 KCNK12 KCNMB1 KCNMB4 KCTD12 KCTD17 KIAA0513 KIAA1671 KIR2DL3 KIR2DL4 KIR3DL2 KISS1R KLF12 KLF2 KLHL6 KLRB1 KLRC1 KLRC3 KLRD1 KLRF1 KLRK1 KMO KRT2 KRT72 KRT73 KYNU LACTB LAG3 LAIR1 LAIR2 LAMB2 LAMC3 LAT2 LAX1 LAYN LCK LCP1 LCP2 LDAF1 LDLRAP1 LDOC1 LEF1 LEPROTL1 LFNG LGALS1 LGMN LILRA2 LILRA3 LILRB1 LILRB3 LIMK1 LIPA LITAF LMTK3 LONRF1 LPAR1 LPAR2 LPAR6 LPCAT1 LPL LPXN LRATD2 LRIG1 LRP1 LRPAP1 LRRC1 LRRC15 LRRC8C LRRK2 LRRN3 LSP1 LST1 LTB LTBR LY86 LY9 LY96 LYPD3 LYST LYZ MAF MAFB MAL MAN1C1 MAP3K6 MAP3K7CL MAP3K8 MAP4K1 MAPK13 MARCKS MARCO MB21D2 MCEMP1 MCL1 MCOLN2 MCTP1 MDFIC ME1 METRNL MGAT4A MICAL1 MIIP MILR1 MLKL MLLT11 MMP25 MMP9 MOB3B MORC4 MPZL2 MRC1 MRPL57 MS4A1 MS4A14 MS4A6A MS4A7 MSR1 MT1F MT3 MTMR11 MVB12B MVP MXRA7 MYO1E MYO1F MYO1G MYO5A MYO5C MYOF NAAA NAALADL1 NAGK NBEA NCALD NCF1 NCF2 NCK2 NCR3 NECTIN2 NECTIN3 NEK6 NELL2 NETO2 NFIL3 NFKBIE NFKBIZ NIN NINJ1 NKIRAS1 NLGN2 NLRC4 NLRC5 NLRP1 NLRP12 NLRP3 NOD2 NOL3 NOTCH1 NPDC1 NQO1 NR1H3 NRP1 NSG1 NT5C3B NT5E NTAN1 NUAK2 NXPE3 OAS2 OBSCN OLAH OLR1 OPN3 OSBPL10 OSCAR OTULINL P2RX4 P2RX7 P2RY10 P2RY13 P2RY6 P2RY8 P3H3 P4HA2 PAFAH2 PAG1 PAGE5 PAPSS2 PARP6 PARVG PATJ PBX4 PCGF2 PCNX1 PCSK5 PDCD1 PDCD1LG2 PDE1B PDE3B PDE4B PDE4D PDE7A PDGFB PDP1 PDZD4 PECAM1 PERP PGAP1 PGGHG PHACTR1 PHLDA1 PIK3CD PIK3IP1 PIK3R5 PILRA PITPNC1 PITPNM1 PKM PLA2G4C PLA2G7 PLAAT3 PLAAT4 PLAC8 PLAUR PLCD1 PLCL1 PLEC PLEK PLEKHA1 PLEKHA7 PLEKHB1 PLEKHF1 PLEKHG3 PLEKHO1 PLEKHO2 PLPP3 PLXDC2 PMCH PMEPA1 PNMA3 POLM POMT1 POU2AF1 POU2F2 PPARG PPFIBP2 PPM1M PPP1R13B PPP1R16B PPP1R18 PPP2R2B PRDM1 PRDM8 PREX1 PRF1 PRKAG2 PRKCA PRKCB PRKCD PRKCH PRKCZ PRMT2 PRXL2A PSEN2 PSMA1 PSMB8 PSMB9 PSTPIP1 PTAFR PTGDR PTGER2 PTGER4 PTP4A3 PTPN22 PTPN6 PTPRC PTPRCAP PTPRE PTPRM PTPRO PVRIG PWWP2B PXYLP1 PYCARD PYHIN1 QPCT RAB11FIP5 RAB20 RAB27A RAB29 RAB31 RAB33A RABAC1 RALGPS1 RAPGEF1 RARA RASA2 RASGEF1A RASGRP1 RASGRP2 RASGRP3 RASSF2 RASSF4 RASSF5 RBBP9 RBMS1 RBMS2 RBP7 RBPJ RCAN3 RCBTB2 RCSD1 RECK RELL2 REPS1 RETSAT RGL1 RGS1 RGS19 RHBDF2 RHOH RHOQ RHOU RIN2 RIPK3 RIPOR2 RLN2 RNASE1 RNASE4 RNASE6 RNASET2 RNF125 RNF13 RNF144B RNF157 RNF207 ROBO3 RORA RPS6KA2 RRAGD RRAS RTN1 RUBCNL RUNX2 RUNX3 S100A11 S100A9 SAMD3 SAMSN1 SARM1 SASH1 SASH3 SATB1 SBK1 SCAPER SCIMP SCML1 SCML4 SCNN1A SCP2 SCPEP1 SELENOM SELL SEMA4A SEMA4D SERINC5 SERPINA1 SERPINB6 SERPINB8 SERPINB9 SERPINF1 SERPING1 SFMBT2 SGPL1 SGPP2 SGSH SGSM1 SH2D1A SH2D1B SH2D2A SH2D3C SH3BGRL3 SH3BP1 SH3KBP1 SH3PXD2B SH3TC1 SH3YL1 SHTN1 SIAE SIDT1 SIGLEC12 SIGLEC9 SIPA1L1 SIPA1L2 SIRPA SIRPB1 SIRPB2 SKAP1 SLA SLA2 SLAMF1 SLAMF6 SLAMF8 SLC11A1 SLC12A9 SLC15A3 SLC16A11 SLC16A5 SLC16A6 SLC1A3 SLC22A17 SLC23A3 SLC25A24 SLC25A34 SLC26A11 SLC27A1 SLC27A3 SLC2A3 SLC2A6 SLC2A9 SLC31A2 SLC37A2 SLC38A1 SLC39A6 SLC41A2 SLC44A1 SLC47A1 SLC49A3 SLC49A4 SLC4A7 SLC66A3 SLC6A12 SLC7A7 SLC9A9 SLCO2B1 SLCO3A1 SLFN5 SMAD7 SMARCD3 SMCO4 SMIM14 SMIM29 SMPDL3A SMYD2 SNAI3 SNX10 SNX30 SOAT1 SORBS3 SORL1 SORT1 SOWAHC SOX13 SOX8 SP140 SPATS2L SPEG SPI1 SPIB SPIN3 SPINK2 SPIRE1 SPOCK2 SPON1 SPP1 SPRED1 SPSB1 SPTAN1 SRC SRPK2 SRPX ST3GAL5 ST6GALNAC2 ST8SIA4 STAMBPL1 STAT1 STAT4 STK39 STMN3 STX11 STX1A STX3 SULF2 SUSD3 SVIL SYN2 SYNE2 SYT11 SYTL2 SYTL3 TAGAP TAMALIN TAP1 TARP TBC1D10C TBC1D16 TBC1D2 TBC1D8 TBC1D9 TC2N TCEA2 TCEA3 TCF7 TCF7L2 TCIRG1 TCL1A TCN2 TES TESPA1 TFCP2L1 TGFBI TGFBR2 TGFBR3 THBS1 THEMIS TIAM1 TIFAB TIGAR TIMD4 TIMP2 TIMP4 TIPE2 TIRAP TJP3 TKTL1 TLNRD1 TLR1 TLR2 TLR4 TLR5 TLR7 TLR8 TM4SF1 TM6SF1 TMEM121B TMEM123 TMEM154 TMEM156 TMEM169 TMEM176A TMEM200A TMEM204 TMEM236 TMEM243 TMEM268 TMEM273 TMEM45B TMEM51 TMEM63A TMEM71 TNF TNFAIP2 TNFAIP3 TNFRSF10A TNFRSF18 TNFRSF1A TNFRSF25 TNFRSF9 TNFSF10 TNFSF12 TNFSF13 TNFSF13B TNFSF14 TNFSF4 TNFSF8 TP53I13 TPK1 TPM2 TPM4 TPST1 TRADD TRAF1 TRAF3IP3 TRAF5 TRAT1 TREML4 TRIB1 TRIM22 TRIM46 TRIM47 TRIM69 TRIM7 TRPM4 TRPV2 TSHZ2 TSHZ3 TSPAN9 TTC39B TTC39C TULP4 TWF2 TXK TYROBP UAP1L1 UBASH3B UBD UBE2E2 UBL3 UNC119 UPP1 UST UTS2 VAMP5 VASH1 VAV1 VCAN VDR VENTX VIM VIPR1 VNN2 VPS37D VSIG1 VSIG4 WAS WFS1 WIPF1 WLS ZAP70 ZBED2 ZBP1 ZBTB32 ZBTB46 ZC2HC1A ZC3H12A ZCCHC12 ZFHX3 ZFP37 ZKSCAN7 ZMAT1 ZMYM6 ZMYND15 ZNF101 ZNF235 ZNF470 ZNF532 ZNF573 ZNF626 ZNF641 ZNF831 ZSCAN26 ZYX
Column: 1471-2164-13-153-S6.XLSX-Sheet1-Unnamed_1
Caption: PCA data for genes with > 1.5-fold differential expression are summarized in Additional file **6**  Additional file 6Table S5. Differential gene expression generated by PCA. This file contains three tables listing genes with > 1.5-fold change in expression during erythroid maturation in our one-phase liquid culture system. PCA data show the log change; a positive value indicates decreased gene expression from day 7 to day 28 in contrast to increased gene expression indicated by a negative log change. The correlation score indicates the level of agreement between the specific globin gene profile curve and PCA values  Click here for file

Genes (1562): A4GALT AAAS AASS ABCB10 ABCB4 ABCB6 ABCB7 ABCB9 ABCC4 ABCC5 ABCG2 ABHD5 ABI2 ABTB2 ACADS ACER2 ACKR1 ACSBG1 ACSM3 ACSS1 ACSS2 ADAMTS3 ADAT2 ADCK1 ADD2 ADGRA3 ADRA2A AEN AFG3L2 AFMID AGPAT1 AGPAT4 AGPAT5 AGRN AHSP AIFM2 AIG1 AK1 AKAP8L AKR1C3 AKT1S1 ALAD ALAS1 ALAS2 ALDH3B1 ALDH4A1 ALDH6A1 ALOX12 ALPL AMHR2 AMMECR1 ANGPTL4 ANK1 ANKLE1 ANKRD27 ANKRD9 ANLN ANXA3 AP2A1 AP2B1 AP4M1 APEX2 APLNR APLP2 APOBEC2 APOBEC3B APOBEC3C APOBEC3H APOC1 APOF APOLD1 APOM APOOL AQP1 ARG1 ARG2 ARHGAP11A ARHGAP19 ARHGAP23 ARHGAP33 ARHGEF12 ARHGEF39 ARL4A ARL9 ARMC6 ARNT ARSB ART4 ARV1 ASAP1 ASCC3 ASF1B ASH2L ASPA ASPM ATAD2 ATAD3A ATAD5 ATAT1 ATG14 ATG4A ATG4D ATG9A ATOSB ATP11C ATP1A1 ATP1B2 ATP2B4 ATP5F1D ATP5IF1 ATP5MC1 ATP7A ATP7B AUNIP AURKA AURKB AZGP1 AZU1 B3GALNT1 B4GALT2 B4GALT5 B9D1 BAALC BACE2 BAD BAP1 BAX BBLN BBOF1 BBS12 BCAP29 BCAT1 BCL11A BCL2L1 BCL2L11 BCL2L12 BCL7A BCR BEX1 BIRC5 BLM BLVRB BMP2K BNIP3L BORA BPGM BPI BRCA1 BRD3 BRD8 BRME1 BROX BRWD3 BSG BSPRY BTBD3 BTG3 BTRC BUB1 BUB1B BYSL C11orf58 C18orf54 C1orf116 C1orf198 C21orf58 C5orf22 C5orf34 C6orf163 C6orf89 C9orf40 CA1 CA2 CA3 CA5A CA8 CABLES1 CABP7 CACNG6 CACYBP CALCOCO1 CAPN5 CAPRIN1 CAPRIN2 CAPS2 CARM1 CARNMT1 CAST CASZ1 CAT CAVIN1 CAVIN2 CBFA2T3 CBLL1 CBS CBX2 CCDC124 CCDC14 CCDC15 CCDC171 CCDC197 CCDC34 CCDC47 CCDC9 CCNA2 CCNB1 CCNB2 CCNDBP1 CCNE1 CCNE2 CCNF CCNG1 CCNT1 CCP110 CCS CD24 CD2AP CD36 CD70 CDC20 CDC25A CDC25C CDC34 CDC42 CDC42BPA CDC42EP4 CDC45 CDC6 CDC7 CDCA2 CDCA3 CDCA4 CDCA5 CDCA7 CDCA8 CDH6 CDK2 CDK5RAP2 CDKN1C CDKN2A CDKN2B CDKN2C CDKN3 CDT1 CDYL CEACAM6 CEACAM8 CEBPE CEL CELF1 CELSR2 CENPA CENPE CENPF CENPH CENPI CENPK CENPM CENPN CENPO CENPP CENPQ CENPU CENPW CEP152 CEP20 CEP43 CEP57 CEP57L1 CEP70 CEP76 CEP85 CEP89 CFAP263 CHAC2 CHAF1A CHAF1B CHEK1 CHID1 CHKA CHPT1 CHST10 CHST2 CHTF18 CIART CIP2A CISD2 CIT CITED2 CIZ1 CKAP2 CKAP2L CKAP5 CKB CKS1B CKS2 CLC CLCN2 CLCN3 CLCN4 CLCNKA CLDN10 CLDN15 CLDND2 CLEC1B CLIC2 CLTC CNKSR3 CNN3 CNNM2 CNOT10 CNOT6 CNRIP1 CNTLN CNTNAP1 CNTROB COA7 COBLL1 COCH COL17A1 COL18A1 COL5A1 COL9A1 COPS2 COX15 CPAP CPEB4 CPLANE1 CPLANE2 CPOX CPS1 CPSF6 CR2 CRACD CRYAB CRYBA4 CSDC2 CSH1 CSNK2A3 CSPG5 CST9L CTNNAL1 CTSG CTSL CTSV CTTN CTXN1 CXADR CXCL14 CXXC5 CYBRD1 CYP2E1 CYP4F3 CYTL1 DAAM1 DACH1 DCAF11 DCAF12 DCAF6 DCBLD2 DCLRE1A DCLRE1B DCTN4 DCUN1D4 DDB1 DDB2 DDI2 DDIAS DDN DDO DDX52 DECR2 DEFA1 DEFA3 DEFA4 DEGS2 DENND1A DEPDC1B DERL3 DEXI DGCR8 DHFR DHODH DHRS13 DIAPH3 DIPK2A DLAT DLGAP5 DMBX1 DMRTB1 DMTN DNA2 DNAH14 DNAJA4 DNAJB4 DNAJC11 DNAJC5 DNAJC9 DNM2 DNMT3B DOHH DOLPP1 DONSON DPCD DPH6 DPM2 DPP6 DPPA4 DPY19L2 DRC7 DSCC1 DSN1 DSTYK DTL DUT DYNC2I1 DYNC2I2 DYNC2LI1 DYNLT5 DYRK1B DYRK3 E2F1 E2F2 E2F4 E2F7 E2F8 ECT2 EDA2R EEF2K EFHC1 EGFL7 EHD3 EID3 EIF1AY EIF1B EIF2AK1 EIF3B ELANE ELL2 ELMO3 ELOVL1 ELOVL6 EME1 EMID1 ENG ENKD1 ENPP5 ENTPD5 EPB41L4A EPB42 EPCAM EPDR1 EPHB4 EPN2 EPOR EPS8 EPX ERCC6L ERCC6L2 ERCC8 ERGIC3 ERI1 ERI2 ERMAP ESCO2 ESPL1 ESPN ESR2 EVA1C EXO1 EYA3 EZH2 FADS1 FADS2 FAM117A FAM124B FAM135B FAM13A FAM178B FAM234B FAM89A FANCA FANCB FANCC FANCD2 FANCG FANCI FAR1 FARSA FASN FAXDC2 FBH1 FBXL20 FBXO22 FBXO30 FBXO5 FBXO7 FBXW9 FCGR3B FCHO2 FDPS FDXR FECH FEN1 FGFR1OP2 FGFR3 FGFRL1 FHL2 FIRRM FIS1 FITM1 FKBP6 FKBPL FLCN FNBP1L FOSL1 FOXD1 FOXM1 FOXO3 FOXP1 FUT1 FZD5 G2E3 GAB1 GAB3 GAD1 GADD45A GADD45GIP1 GAL GALNT10 GALNT5 GALNT6 GAPVD1 GAR1 GAS2L1 GAS2L3 GASK1B GATA1 GATA5 GCAT GCDH GCLC GCLM GCNT2 GCSAM GDF15 GDPD5 GEN1 GET4 GFI1B GFOD1 GFOD2 GFUS GINS2 GINS3 GINS4 GKAP1 GLRX5 GMNN GMPR GMPS GNAZ GNG3 GOLGA8G GOLIM4 GOLM1 GP1BB GP9 GPLD1 GPR146 GPR63 GPSM2 GPT GRB10 GRHL1 GSE1 GSR GSTM3 GSTM5 GSTO2 GSTT1 GTF2IRD1 GTF2IRD2 GTF2IRD2B GTPBP2 GTSE1 GUCA1A GUCA1B GUCD1 GYPA GYPB GYPC GYPE H1-2 H2AC11 H2AC13 H2AC17 H2AC18 H2AC20 H2AC21 H2AC25 H2AC6 H2AC8 H2AX H2AZ2 H2BC11 H2BC15 H2BC17 H2BC21 H2BC5 H2BC9 H3C10 H3C14 H3C2 H3C3 H3C4 H3C6 H3C7 H3C8 H4C4 H4C5 H4C8 HACD1 HAGH HASPIN HAUS6 HAUS8 HBA1 HBD HBE1 HBQ1 HBZ HDGF HDGFL3 HDHD3 HEBP1 HECTD3 HELLS HEMGN HEPACAM2 HES5 HES6 HIF3A HIPK1 HK1 HLTF HMBS HMGA1 HMGB1 HMGB2 HMGB3 HMGN5 HMMR HNRNPAB HOMER2 HOOK1 HOXB4 HOXB5 HP HPD HPDL HPS1 HPS4 HROB HSD11B2 HSD17B6 HSDL2 HSPA2 HSPA4L HTRA2 HYLS1 IBA57 ICA1 ICAM4 ICAM5 ICE2 ID1 IDH2 IFI27L1 IFIT1B IFRD2 IFT122 IFT56 IFT74 IFTAP IGF2BP2 IGFBP4 IGFL2 IGFL3 IGSF3 IL37 ILKAP INS INSIG1 INTS7 INTU IPO11 IPO13 IPO5 IQCC IQGAP3 IRF6 ISCA1 ISOC2 ITGA4 ITGB1 ITGB3BP ITLN1 JADE1 JARID2 JAZF1 JPH1 JUP KANK2 KATNA1 KATNAL1 KCNH2 KCNJ4 KCNK1 KCNK5 KCNN4 KCTD3 KDM4B KDM5B KDM5D KEL KIAA1586 KIF11 KIF14 KIF15 KIF20A KIF20B KIF22 KIF23 KIF24 KIF2C KIF4A KIF7 KIFC1 KIT KLC1 KLF1 KLF15 KLHDC8A KLHDC8B KLHL18 KLHL23 KLHL7 KMT5A KMT5B KMT5C KNL1 KNSTRN KNTC1 KPNA2 KREMEN1 KRT13 KRTAP10-11 KRTAP5-1 LAMA5 LAMB3 LANCL3 LARP1B LBH LCAT LCLAT1 LCN2 LCOR LEPR LEPROT LGALS12 LGALS9 LGR4 LHFPL2 LHFPL6 LHPP LIN9 LMCD1 LMNA LMNB1 LMO2 LNX2 LONRF2 LOX LPCAT3 LPIN2 LRFN4 LRP11 LRP5 LRPPRC LRR1 LRRC34 LRRC75A LRRC8A LRRFIP2 LTF LXN LYL1 LYSMD1 LYSMD3 LZTFL1 MACIR MACO1 MACROD1 MAD2L1 MAFG MAN1A1 MAN2A2 MANSC1 MAP1LC3A MAP2K2 MAP2K3 MAP2K7 MAP3K20 MAP4K4 MAP7 MAPKAP1 MAPRE3 MARK3 MARVELD2 MASTL MAT2A MATCAP2 MBNL2 MBOAT2 MCAT MCM10 MCM2 MCM3 MCM4 MCM5 MCM7 MCU MDN1 MECOM MED13L MED14 MED21 MED24 MED25 MEIOB MELK MESP1 METAP2 METTL13 METTL21A METTL27 METTL9 MFAP3L MFHAS1 MFSD2A MGAT4B MICAL2 MICALL2 MID1 MIGA2 MIMS2 MINDY3 MINPP1 MIS18A MKI67 MKNK2 MKS1 MLC1 MMD MMP23B MMS22L MND1 MNS1 MOB1B MOCOS MORN4 MOSPD1 MPC2 MPDU1 MPDZ MPHOSPH9 MPO MPP1 MPST MRAP2 MRPL2 MRPL27 MRPL28 MRPL37 MRPL42 MRPL55 MSH2 MSH5 MSI2 MSRB3 MTBP MTFR1 MTFR2 MTHFD1 MTHFR MTMR12 MTMR2 MTURN MUC1 MXD3 MXI1 MYB MYH10 MYL4 MYO19 MYO1D MYOC NADK2 NAP1L5 NAPEPLD NARF NAT14 NBR1 NCAPD2 NCAPD3 NCAPG NCAPH2 NCEH1 NCKAP1 NCS1 NDC80 NDFIP2 NDRG4 NDUFA8 NECTIN1 NEDD4 NEDD4L NEIL3 NEK2 NEMP1 NET1 NEU4 NFE2 NFIA NFIX NHLRC2 NHSL3 NINJ2 NIPSNAP3A NLK NME4 NMNAT3 NMU NPPB NPRL3 NPSR1 NR1H2 NR2C1 NR2F2 NREP NRIP3 NSD2 NSD3 NT5DC2 NT5M NUCKS1 NUDT1 NUDT4 NUDT4B NUDT6 NUF2 NUP155 NUP210 NUP62CL NUSAP1 NXF3 OAT ODAD4 ODF2 OIP5 OLIG1 OPA1 OR2B6 OR2T35 ORC1 ORC4 ORC6 OSBP2 OSBPL6 OSM OXTR PABIR2 PABIR3 PAK1 PAK4 PALM PAPPA PAQR9 PARP2 PARPBP PARVB PBK PBX1 PCCB PCDHGB6 PCGF5 PCLAF PCNA PCYT1B PDIA2 PDIK1L PDLIM1 PDZD8 PDZK1IP1 PER1 PFKM PGAP4 PGF PGLYRP1 PGRMC2 PHF7 PHLDA3 PHOSPHO1 PHYHD1 PI4K2A PIAS2 PIBF1 PICALM PIGL PIGQ PIK3R2 PIP4K2A PIP5K1B PISD PKD1L3 PKHD1L1 PKIG PKLR PKMYT1 PKN2 PKP2 PKP4 PLAA PLCXD1 PLD1 PLEK2 PLEKHA4 PLEKHH3 PLK1 PLK4 PLOD2 PLPP4 PLPP7 PLS1 PLSCR4 PLVAP PLXNA3 PMEL PNMT POC1A POGLUT2 POLD1 POLD3 POLE POLE2 POLH POLL POLQ POLR1G POLR2I POMGNT2 POMZP3 PON2 PPFIA1 PPIL1 PPM1D PPME1 PPOX PPP1R15A PPP1R1B PPP1R3C PPP2R1B PPP3R1 PPT2 PRC1 PRDM7 PRDX2 PRELID2 PRG2 PRG3 PRIM2 PRKAB1 PRKAR1B PRMT3 PRMT5 PROS1 PRPS2 PRR11 PRR5 PRRG1 PRRG4 PRRT1 PRTN3 PRX PSMC3IP PSMD9 PSME4 PSRC1 PTCD3 PTGES PTGS1 PTK2 PTMS PTTG1 PXMP2 PYCR1 PYROXD2 QPRT QSOX2 RAB11B RAB23 RAB3IL1 RAB40A RAB6B RABGAP1L RACGAP1 RAD23A RAD51 RAD51AP1 RAD54B RAD54L RADX RALGPS2 RANBP10 RAP1GAP RARRES1 RASD1 RAVER2 RB1CC1 RBM38 RBM41 RBPMS2 RCC1 RCCD1 RCL1 REC8 RECQL4 RECQL5 REEP4 RELN REPS2 RETREG3 REXO1 REXO2 RFC2 RFC3 RFC5 RFESD RFX7 RFXAP RGS16 RHAG RHBDF1 RHCE RHD RHNO1 RHOBTB3 RHPN2 RIBC2 RIMKLB RIMS2 RIMS3 RIMS4 RIPOR3 RMI2 RMND5A RMND5B RNASE2 RNASE3 RNASEH2A RNASEH2B RNF123 RNF182 RNF187 RNF213 RNF217 RNF24 RNF26 RNF43 RO60 ROGDI ROPN1B RPA3 RPL13 RPL34 RPL36A RPL3L RPRD2 RPS6KL1 RPSA RRAD RRM1 RRM2 RSAD2 RTL9 RUMY4 RUNDC3A RUNDC3B RUVBL2 S100A3 SACK1A SACK1D SACK1F SALL4 SAMD4B SAMM50 SASS6 SCAI SCCPDH SCGB3A1 SCIN SCLT1 SCML2 SEC14L1 SEC14L2 SEC14L4 SELENBP1 SEMA7A SERINC2 SERINC3 SERPINE2 SERPINH1 SESN2 SFPQ SFXN5 SGO1 SGO2 SGTA SH2D6 SH3BGRL2 SH3GLB2 SHARPIN SHB SHMT1 SIAH2 SIK2 SKA1 SKA2 SKA3 SLC10A3 SLC10A4 SLC11A2 SLC12A7 SLC14A1 SLC16A9 SLC18B1 SLC22A16 SLC22A23 SLC22A4 SLC22A5 SLC25A10 SLC25A13 SLC25A15 SLC25A21 SLC25A37 SLC25A38 SLC25A39 SLC25A42 SLC26A3 SLC29A1 SLC2A1 SLC30A1 SLC36A1 SLC38A5 SLC39A3 SLC39A8 SLC40A1 SLC43A1 SLC43A3 SLC4A1 SLC66A2 SLC6A8 SLC6A9 SLC7A1 SLC7A5 SLF1 SLPI SMC2 SMC4 SMC6 SMOX SMPDL3B SMTN SNAP47 SNCA SNORC SNX22 SOCS2 SORBS1 SORCS2 SORD SOX12 SOX21 SOX6 SPA17 SPAG4 SPAG5 SPART SPATA32 SPC25 SPECC1 SPESP1 SPHK1 SPINK4 SPPL2B SPRR2A SPRR2B SPRR2F SPRTN SPTA1 SPTB SPTBN2 SREBF1 SRI SSBP2 SSBP3 SSRP1 SSX2IP ST13 ST6GALNAC1 ST6GALNAC4 ST7 ST8SIA6 STAM STEAP3 STIL STK11 STK32B STMN1 STOM STRADB STRBP STRN4 SUCO SUPT20H SYAP1 SYNGR1 SYT15 SYTL4 TAB3 TACC3 TAF4B TAF5L TAF8 TAL1 TANC1 TANGO2 TAOK2 TAPT1 TBC1D10B TBC1D22B TBC1D32 TBC1D7 TBPL1 TBX1 TCAP TCERG1 TCF3 TCP11L2 TEAD4 TENT5B TENT5C TESC TESMIN TEX9 TFDP1 TFDP2 TFIP11 TFPI TFR2 TFRC TG TGFB3 TGIF1 TGM2 TGS1 THOC3 THOP1 THRA TIAM2 TICRR TIGD1 TIMELESS TIMM44 TIMM8A TJP2 TK1 TLCD1 TLCD3B TLCD4 TM7SF2 TM9SF3 TMC5 TMCC2 TMEM14C TMEM17 TMEM217 TMEM237 TMEM245 TMEM63B TMEM74B TMEM86B TMEM8B TMEM97 TMEM98 TMOD1 TMPO TMPRSS4 TMPRSS9 TMSB4Y TMT1A TNFRSF19 TNFSF9 TNNI3 TNNT2 TNS1 TNS2 TOLLIP TOM1L1 TONSL TOP1 TOP1MT TOP2A TOP3A TOR1AIP2 TP53BP2 TP53INP1 TP53INP2 TPGS2 TPM1 TPRA1 TPSG1 TPST2 TPX2 TRAIP TRAK2 TRAPPC6B TRIAP1 TRIM10 TRIM15 TRIM24 TRIM29 TRIM35 TRIM4 TRIM45 TRIM5 TRIM58 TRIM63 TRIP13 TRMT44 TROAP TSC1 TSC22D1 TSC22D3 TSKU TSPAN13 TSPAN17 TSPAN5 TSPAN7 TSPO2 TST TTK TTLL12 TTLL5 TUBAL3 TUBB TUBB1 TUBB2B TUBB4B TUBB6 TUBB8 TUBG1 TUBG2 TUSC1 TXN2 TXNDC16 TXNDC5 TXNL4B TYMS UBAC1 UBE2C UBE2D3 UBE2H UBE2S UBE2T UBFD1 UBR7 UBTF UBXN10 UBXN6 UCP2 UPF2 URB2 UROD UROS USP12 USP15 USP32 USP48 UTY UXT VAMP1 VASN VAT1L VCF2 VEGFA VIL1 VKORC1L1 VPS13D VRK1 VRK2 VWCE VWF WASF3 WDHD1 WDR31 WDR62 WDTC1 WEE1 WIPI1 WNK1 WNK3 WRN WSB1 WT1 XK XRCC3 YBX2 YEATS4 YIPF6 YOD1 YPEL4 ZBTB44 ZC2HC1C ZDHHC19 ZFPM1 ZFYVE1 ZFYVE21 ZHX3 ZKSCAN2 ZMYND8 ZNF174 ZNF175 ZNF215 ZNF268 ZNF273 ZNF280D ZNF331 ZNF418 ZNF451 ZNF473 ZNF584 ZNF618 ZNF695 ZNF772 ZNF81 ZNRD2 ZSCAN31 ZSCAN4 ZWILCH ZWINT
Column: 1471-2164-13-153-S6.XLSX-Sheet1-Unnamed_9

Genes (993): A4GALT ABCE1 ABHD2 ACAT1 ACBD6 ACER2 ACSBG1 ACSM3 ACSS1 ACY1 ADAMTS3 ADARB1 ADD2 ADGRA3 ADISSP ADORA2B ADSL AFG1L AGFG2 AGPAT5 AHCY AHSP AIFM1 AIG1 AK2 AK4 AKR1C3 ALDH1B1 ALDH4A1 ALDOA ALG10 ALG14 ALKBH4 ALYREF AMMECR1 ANAPC15 ANAPC7 ANGEL1 ANGPT1 ANKRD16 ANKRD26 ANKRD39 APOBEC3B APOBEC3H APOM APOOL ARHGAP11A ARHGAP19 ARHGAP22 ARHGEF39 ARL9 ARV1 ASB9 ASPA ASTN2 ATAD3A ATAD3B ATAD5 ATAT1 ATP1B2 ATP2B4 ATP5MC1 ATP5MC2 ATP7B ATPAF1 ATPAF2 ATRN ATXN10 AUNIP AURKA AVEN AVL9 B3GALNT1 B3GALNT2 B3GNT5 B4GALT2 BAALC BANF1 BAX BBS5 BCAT1 BCCIP BCKDHB BCL2L15 BCL7A BDH1 BLVRA BMX BNIP3 BOLA2 BOLA3 BOP1 BRCA1 BRI3BP BTBD3 BTK BUB1 BUB1B BYSL BZW2 C1QBP C1orf198 C1orf53 C6orf89 C8orf33 CA1 CAB39L CAMK1G CAMKMT CAPRIN1 CAPS2 CARHSP1 CASP6 CAST CAVIN1 CBX2 CCDC112 CCDC134 CCDC25 CCDC43 CCNB1 CCNE1 CCT3 CCT7 CD320 CD82 CDC25A CDC42BPA CDCA7 CDK6 CDKN2A CEMIP CENPH CENPI CENPP CENPV CEP41 CEP43 CEP57L1 CEP72 CEP83 CEP89 CFAP263 CHAF1B CHCHD3 CHEK1 CHST10 CHST2 CIART CIBAR1 CINP CIP2A CISD1 CITED1 CLBA1 CLCN4 CLCNKA CLDN10 CLDN3 CLDND2 CLN6 CMSS1 CNKSR3 CNN3 CNRIP1 COA4 COA7 COCH COG7 COIL COPG2 COPS8 COQ2 COQ3 CORT COX15 CPOX CPS1 CPSF2 CPSF3 CPSF6 CPT1A CRACD CREB3L4 CRYBA4 CRYGD CSE1L CSNK2A1 CSNK2A3 CST9L CTDSPL2 CTIF CTPS1 CTSE CTTN CTXN1 CWC27 CXADR CXXC5 CYB5D1 CYP4F12 CYSRT1 CYTH3 CYTL1 DAG1 DARS2 DCAF13 DCBLD2 DCPS DCUN1D5 DDHD2 DDX1 DDX10 DECR2 DEGS2 DENND10 DENND1A DLAT DLD DMC1 DNAAF5 DNAJC11 DNAL1 DNM1L DPCD DPP3 DPPA4 DPY19L1 DRC10 DROSHA DSG2 DTWD2 DTYMK DUS2 DUSP21 DUT DYNC2LI1 DYRK3 EARS2 EBPL ECE1 ECI2 ECSIT EEF1AKMT2 EEF1B2 EFHC1 EGLN3 EIF2B3 EIF3C EIF4EBP1 EIF5A EIF5B ELP4 ELP5 EMC1 EME1 EMILIN1 ENOSF1 ENPP3 ENTPD7 EPCAM EPHB4 EPS8 ERAL1 ERCC1 ERCC6L ERCC6L2 ERCC8 ERI2 ERI3 ETFA EXO1 EXTL2 EYA3 FAAP24 FABP6 FADS1 FADS2 FADS3 FAHD2B FAM124B FAM162A FAM178B FAM89A FANCA FASTKD1 FASTKD2 FBL FBXO11 FBXO22 FBXO36 FBXO4 FBXW9 FGF11 FGFR3 FH FHL2 FIRRM FJX1 FKBP1A FKBP3 FLYWCH1 FMO5 FOXD4L1 FOXRED1 FRRS1 FRRS1L FSCN1 FST FUBP1 FUZ GAD1 GADD45GIP1 GALNT10 GALNT6 GAPDH GAR1 GASK1B GATA1 GATA5 GATB GATC GCNT2 GDPD1 GEMIN5 GEMIN8 GFI1B GFOD1 GHRH GINS4 GNA15 GNAI1 GOLIM4 GOLM1 GOLPH3L GPAM GPATCH4 GPI GPR63 GPT GRTP1 GSS GSTM1 GSTM2 GSTM5 GSTO2 GTF2H3 GTF2IRD2 GTF2IRD2B GTPBP8 GTSF1 GUCY1A1 HACD3 HBE1 HDAC11 HDAC7 HDAC8 HEATR1 HELLS HEMK2 HES5 HES6 HILPDA HK1 HMBS HMGB3 HMGN5 HNRNPA1 HNRNPA3 HOMER2 HOXB7 HPDL HPRT1 HPS4 HS2ST1 HSDL2 HSPA4 HSPA4L HSPBP1 ICA1 ICAM5 IDE IDH2 IFT81 IGLL1 IL7 ILF3 IMPDH2 ING5 INKA1 INTS13 INTU IPO11 IPO4 IPO5 IPO7 IRF6 ISOC2 ITGA2B ITGA4 ITGA9 ITPA IVD KATNB1 KAZALD1 KCNH2 KCNK5 KCNMB3 KCTD3 KDM1A KEL KIF13A KIF4A KIT KNL1 KRT13 LAMB3 LANCL2 LAPTM4B LARP1B LARS1 LARS2 LAS1L LCLAT1 LCN2 LDAH LDB1 LDHA LDHD LDLRAD3 LEPR LETM1 LHFPL6 LIG3 LMNA LMNB1 LMO2 LOX LOXL4 LRBA LRP5 LRPPRC LRRC59 LRWD1 LXN MAP1A MAP6D1 MAP7 MAPKAP1 MATCAP2 MATR3 MBOAT2 MCAT MCCC2 MCM3 MCM4 MCM7 MCRIP2 MCTS1 MCU MCUR1 MDN1 MECOM MECR MED18 MED20 MED21 MEIOB MEIS1 MESP1 METAP1D METAP2 METTL1 METTL21A METTL27 METTL8 MEX3B MGARP MGST2 MINPP1 MIPEP MIS18A MISO1 MIX23 MKKS MLC1 MLH3 MMACHC MMS22L MNS1 MORN2 MPC2 MPDU1 MPZL1 MRE11 MRM3 MRPL11 MRPL12 MRPL13 MRPL19 MRPL22 MRPL30 MRPL37 MRPL4 MRPL42 MRPL45 MRPL47 MRPL50 MRPS15 MRPS17 MRPS18A MRPS2 MRPS22 MRPS24 MRPS27 MRPS34 MRPS35 MRPS7 MRPS9 MRTO4 MSH2 MT1A MT1E MT1G MT1X MT2A MTA3 MTBP MTFP1 MTFR1 MTFR2 MTHFD1 MTMR1 MTMR12 MTMR2 MTREX MTUS2 MUC1 MYB MYBBP1A MYCBP MYH10 MYL4 MYL6B MYO19 MYO1D NAA15 NABP2 NADK2 NAF1 NASP NAT10 NCBP1 NCS1 NDC1 NDUFA10 NDUFA7 NDUFA9 NDUFAF2 NDUFAF6 NDUFS2 NECTIN1 NEDD4 NEFH NENF NET1 NFS1 NHLRC3 NHP2 NHSL3 NIPSNAP2 NLE1 NME1 NME1-NME2 NME4 NME7 NMNAT3 NOB1 NOC3L NOCT NOLC1 NOP14 NOP16 NPR1 NR2F6 NRAS NREP NSD2 NT5DC2 NUCLEOLIN NUDT13 NUDT19 NUDT6 NUP133 NUP155 NUP35 NUP37 NUP62CL NUTF2 NYAP1 OAF OGFOD1 ORC1 ORC6 OSCP1 OXSM PAAF1 PABPC4 PAFAH1B3 PAICS PAK1IP1 PAPLN PARS2 PARVB PCCB PCLAF PCSK4 PDCD2 PDCD2L PDF PDIA2 PDIA5 PDK3 PDLIM1 PES1 PEX11A PFAS PFKFB4 PFKM PGBD1 PGM2 PHB2 PHF14 PHF19 PIAS2 PIERCE1 PIGW PIR PISD PKIG PKLR PKP4 PLA2G12A PLEKHH2 PLOD2 PLS1 PLXND1 PM20D2 PMEL PMPCB PNCK PNMT PNO1 PODXL2 POGLUT2 POLD2 POLE2 POLE3 POLH POLR1A POLR1B POLR1E POLR1F POLR1G POLR2E POLR3F POMGNT2 PON2 POP1 PPA2 PPAT PPFIA1 PPFIA4 PPIH PPIL1 PPM1H PPP1R14A PPP1R14B PPP1R16A PPP1R1B PPP2R1B PPT2 PRDM7 PRELID2 PRIM1 PRKAR1B PRKDC PRMT5 PROS1 PRPF38A PRR11 PRRG1 PRSS21 PSMB5 PSMD3 PSMG1 PTGES PTGES2 PTK2 PUM3 PUS7 PUS7L PXMP4 QSOX2 QTRT1 R3HDM1 RAB27B RAD18 RAD50 RAD51 RAD51B RAD54B RANBP1 RARRES1 RBFA RBFOX2 RBM28 RBMX RBP5 RBPMS2 RCC1 RECQL5 REPS2 RFC2 RFC5 RFK RFXAP RHOBTB3 RIF1 RIMS3 RMDN1 RNASEH2A RNF43 ROCK2 RPA3 RPF2 RPIA RPL13 RPL23A RPL29 RPL34 RPL41 RPL6 RPP40 RPS15 RPS21 RPS26 RPS4Y1 RPS7 RPSA RPUSD4 RRP12 RRP15 RRP7A RRP9 RSRC1 RTEL1 RTN4IP1 RUVBL1 RUVBL2 RWDD2B RYK S100A16 S100A3 SAAL1 SALL2 SALL4 SAMM50 SARS2 SCMH1 SDHAF4 SDHC SEC14L4 SEC22C SEH1L SERP2 SERPINH1 SETD3 SETD4 SF3B3 SFPQ SFXN1 SFXN2 SFXN4 SGO1 SGO2 SH3TC2 SHMT1 SIGMAR1 SIX5 SKIC8 SKP2 SLC12A6 SLC16A9 SLC19A1 SLC25A10 SLC25A13 SLC25A15 SLC25A21 SLC27A2 SLC27A5 SLC31A1 SLC35G1 SLC38A5 SLC39A10 SLC39A14 SLC39A3 SLC39A4 SLC39A8 SLC41A1 SLC43A3 SLC4A1 SLC9A2 SLX1A SLX9 SMARCAD1 SMC2 SMU1 SNAPC3 SNRNP25 SNRNP40 SNRPA SNRPB SNRPD1 SNRPD2 SNRPF SNU13 SOCS7 SORCS2 SOX21 SPACA9 SPAG16 SPAG4 SPATA32 SPATC1L SPATS2 SPRED2 SPRR2A SPRR2F SPRYD4 SPTLC1 SRD5A3 SREBF1 SRM ST3GAL2 ST6GALNAC1 ST7 STMN1 STOML2 SULT1A4 SUOX SUPT20H SYNGR1 SYTL4 TADA2A TAF5L TAF9 TARS2 TBC1D32 TBC1D7 TBCCD1 TET1 TFAM TFDP2 TFIP11 TFPI TFR2 TG TGIF1 TGM2 THADA THAP10 THOC3 THOC5 TIMM21 TIMM8A TIMM8B TIPIN TKFC TLCD1 TLCD3B TLCD4 TMEM141 TMEM144 TMEM14B TMEM14C TMEM161A TMEM17 TMEM177 TMEM237 TMEM44 TMEM8B TMEM98 TMLHE TMSB4Y TOM1L1 TOMM22 TOMM40 TOP1MT TP53 TP53RK TPGS2 TPSG1 TRAIP TRAP1 TRIM10 TRIM15 TRIM29 TRIM6 TRIP13 TRIP6 TRIT1 TSC1 TSC22D1 TSEN2 TSLIG2 TSPAN6 TSPAN7 TSR1 TST TTC27 TTLL12 TTLL4 TUBB TUBB1 TUBB6 TUFM TXN2 TXNDC5 TXNL1 U2AF1 UBR7 UBXN10 UBXN8 UCHL3 UCK2 UGGT2 UNG UQCC1 UQCC2 UQCRH URB2 USP24 USP48 UTP4 VANGL2 VARS1 VEGFA VKORC1L1 VPS37B VRK2 VWA8 VWF WASF3 WDR12 WDR31 WDR4 WDR76 WNK3 WT1 XCR1 XRCC6 XYLB YEATS4 YIF1B ZBTB26 ZC3H14 ZC3H6 ZDHHC14 ZDHHC9 ZMYND11 ZNF112 ZNF132 ZNF155 ZNF174 ZNF268 ZNF28 ZNF418 ZNF426 ZNF473 ZNF519 ZNF551 ZNF57 ZNF614 ZNF695 ZNF714 ZNF772 ZRANB3 ZSCAN12 ZSCAN2 ZSCAN31 ZWILCH ZWINT
Column: 1471-2164-13-153-S6.XLSX-Sheet1-Unnamed_17

Genes (20): DBP ETS2 FOS GATA2 GATA3 IKZF1 KLF4 LEF1 MAF NFIL3 NFKB1 NR3C1 POU5F1 RBPJ RUNX2 STAT1 STAT2 TCF7L2 USF2 ZEB1
Column: 1471-2164-13-153-S8.DOCX-0-Symbol
Caption: mast cells development [64]. Consistent with our prediction model for profile-1 genes (Additional file **8**)  Additional file 8Table S7. TESS, TFSEARCH, Weeder H and Fire analysis for profile-1 genes  Click here for file

Genes (7): FOXM1 GATA1 KLF1 KLF10 NFE2 NFIC TCF3
Column: 1471-2164-13-153-S9.DOCX-0-Symbol
Caption: upstream of HBB to the end of the β-locus (Figure 6B and Additional file **9**)  Additional file 9Table S8. TESS, TFSEARCH, Weeder H and Fire analysis for profile-2 genes  Click here for file

Genes (28): ACTB ATF2 CEBPA CREBBP CUX1 DBP FGFR3 FOXQ1 GATA1 GATA2 JUN KLF1 KLF11 KLF13 KLF2 KLF3 MAP2K6 MTF1 MYC NFE2 NFIL3 POU2F1 SATB1 SP1 SP3 STAT5A USF1 ZFPM1
Column: 1471-2164-13-153.nxml--Symbol
Caption: analysis. Therefore, we confirmed the microarray data for 37 experimental genes chosen from profile-1, profile-**2**  Comparison between microarray and RT-qPCR mRNA levelsSTAT5ADBPFOXQ1NFIL3MTF1JUNKLF2CEBPACREBBPSP3SATB1c-MycGATA2KLF11FOG1USF1SP1KLF3KLF1POU2F1KLF13GATA1NF-E2ATF2FGFR3MAPKK6HSP90kDav-MycCUTL1ACTB18 S

Genes (6): GATA5 MYB NME1 NME2 POU4F1 WT1
Column: 1471-2164-13-153-S10.DOCX-0-Symbol
Caption: γ/β switch might bind throughout the β-locus. We identified six transcription factors (Additional file **10**)  Additional file 10Table S9. TESS, TFSEARCH, Weeder H and Fire analysis for profile-3 genes  Click here for file

Paper: PMC3353202
